Paper: PMC4044625
Gene lists read by software from the paper's tables and supplementary files (Rummagene). Names were converted to human gene symbols, whatever the organism studied; row order is not kept.

Column: srep05174-s1.doc-0-Symbol
Caption: Supplementary InformationSupplementary Tables 1-6
Genes (7): ELAPOR1 CLDN6 TFF3 IHH L1CAM FOXA2 SPDEF

Column: srep05174-s1.doc-1-Symbol
Caption: Supplementary InformationSupplementary Tables 1-6
Genes (12): DHCR24 PLAG1 FCHO1 PLPP2 CLDN6 RSPO4 SORBS2 MDM2 HHAT UQCR11 ELAPOR1 CNGA1

Column: srep05174-s1.doc-4-Gene
Caption: Supplementary InformationSupplementary Tables 1-6
Genes (29): TP53 IPO8 DUSP21 TNPO3 RB1 CTNNB1 NRAS BMP2K ADGRB3 MYO1D PIK3CA ATM KRAS NOS1AP PTEN PRF1 TRPV5 CHRNA9 TTK PIK3R1 ERBB3 FGFR2 CLCN1 MTOR TSC1 ERBB2 EYA4 CSMD3 FBXW7
